Source: Rummagene, which extracts columns of genes from supplementary tables. Genes are given as human symbols even where the study used another organism, and not in the table's order.

Genes (13): CAMK1D, CDK8, DAB1, DNAI4, FMNL2, LRG1, MFSD6, PTPRN2, SLC2A2, SLC35C1, SORCS2, TM9SF2, ZNF219
Column: JCTH-12-123-s002.docx-0-Gene

Paper: PMC10851076
